Paper: PMC7774731
Source: Rummagene, which extracts columns of genes from supplementary tables. Genes are given as human symbols even where the study used another organism, and not in the table's order.

Column: CAM4-9-9632-s001.xlsx-miRDB-Gene_Symbol
Caption: of miR‐543. After removing the represented genes, 1548 genes were left (Figure 5A, Table **S1**)  Table S1  Click here for additional data file
Genes (1198): CATSPERB TMEM237 TCEANC ARMC8 C19orf12 LNX2 SH2D3C PAG1 ATXN3 BTBD3 KLHDC10 PCDHA8 EPHB1 DNAJB14 DPY19L4 PCDHA13 MTMR12 ZNF704 CD163 TSHZ2 MAPK1 GOLGA6L4 MPZL3 SEMA4C ADAT2 PCDHA11 NIPA1 EXOC2 SMG1 CACHD1 SIPA1L1 AGR2 PER3 GRB14 ZNF280D PREP WDFY3 RBPJ IFT81 RREB1 SIPA1L2 DPY19L3 ING1 RBM26 FNIP2 MDFIC PPP4R2 MED10 AASDHPPT ST8SIA4 ZNF699 UBE2W IL10 CACNB2 WRNIP1 GNA12 CACNA1E ABRA ZNF382 SLC16A7 ARID3B NAA30 HK2 PIAS1 GOLGA8R REPS2 VPS13A RABGGTB PANK3 KAT6A PODXL SENP7 RUFY2 TCF7L2 DEK SLC39A12 SNAP25 CHEK1 TET2 ABCA10 ZNF451 ZNF711 PTEN USP14 TRIP11 LRP11 NECAB1 SCLT1 GALNT1 POLR1F FAM169A NUP160 ZNF74 SNTB1 NPTXR MBP RNF41 KDM5B THUMPD1 RAB40B ZNF320 ADAM9 C5 LATS1 LRCH2 ZDHHC3 NOX4 DPP10 MSL2 TYW5 PDK2 CREBBP CADM2 LYPD5 KLHL13 ZNF264 VANGL1 DNAH8 GID4 GSTCD FAT3 MTMR3 PCYOX1 FPGT-TNNI3K FSD1L USP33 CPOX KDELR3 WDR43 FAM13B IFT80 BCL7A RNF2 DAD1 ARNT2 LMTK2 CTNNA1 FYB1 ACTL6A KCNA1 KIN C10orf67 DCP1A PRR20C TEAD1 CTTNBP2NL CUL4B TMEM92 ZDHHC17 MTHFD1L COL16A1 PTGR3 PTP4A1 LHX6 ZNF644 EVI5 ZFX TCF4 KIF4A WNK3 GAB1 IFT74 PREX2 SCAPER PAPOLA MYH10 PCDHA5 STRBP CADM1 RRAGD DOP1B ARHGEF7 ARHGAP12 CGGBP1 PROSER1 PF4V1 DLX1 DSE MTF2 ARHGAP18 CSRP3 FRMD7 KCNN3 GDA TENM1 SLC35E2B AKAP5 GOLGA6L9 SLC9A8 CREB1 RASSF10 PAX9 PLPPR4 SMAD7 EEF1AKMT2 PIP4K2C CDC20B MAB21L3 ICE2 SGK3 RP2 LMLN IL6ST SYNJ1 MRPS9 STT3B GATA2 NPFFR2 MTA1 C2CD4B ZEB1 SLC38A4 NAALADL2 VBP1 SV2A PLN MAP7 OSTM1 CPEB2 CCT8L2 PEAK1 ZNF512 TCERG1 PRR20E PCDHA3 TRIM13 CHML SP3 ADGRB3 ABHD13 ACBD3 KALRN LPP FCHO2 HLCS LY75-CD302 GVQW3 TRIP13 CCDC141 PSG9 EIF4A2 ELAVL2 SLC18A2 GTF2E1 GPR26 RNF103 MAP3K1 PCNX4 SRSF7 MEGF9 SLC44A5 RNF6 TM9SF3 LRPPRC MMP13 SENP1 LMO1 LRRFIP1 DOCK7 C8orf44-SGK3 ANGPT2 E2F7 NFIB GOLGA8J UNC5D OTUD1 SH3TC2 PUM1 CDH13 SASS6 SMAD2 FAM24A PCSK5 CSMD3 B3GNT5 PPM1A CDH11 AGPAT3 RRP15 SETX SLC10A7 BARD1 MUC7 GOLGA8H USP45 ZBTB33 EPS8 RAPH1 CCN2 RBM46 PSG3 MTX2 ZNF367 PATE4 FUT9 ASXL3 RAD21 SOS1 LARP4 TSPAN7 PPP3CA ATXN7 PRKN UBQLN1 CPEB4 SOSTDC1 ARL5A DYNC1LI2 MZT1 KLHL11 COLQ ATP6V1C2 NDUFB5 ZNF639 PMAIP1 APPBP2 FOS PTBP3 TMEM167B UNC13C YTHDC1 RAP1A CTBS CCBE1 SLC11A1 MRPS18C RORA FAM117A BEND3 PCMTD1 PRSS16 OSBPL3 ANO5 RTF1 HNRNPA2B1 CEP15 ZNF814 PPP1R3C THAP2 SF1 NCK2 RNF144B OSBPL1A BACH2 COX7A2L GAL3ST1 ELOVL2 MAF UBA2 SF3B1 HEY2 RAB30 NUCLEOLIN AGL PDE1C FIGN ST6GALNAC3 HSD3B1 CNOT4 GRAP2 NCEH1 FRYL PTPRT RFC3 TMEM33 CDK6 IRF5 ZFAND4 PPA1 YOD1 TNPO1 GHITM PRRG4 PLEKHA8 SCN3A CARD8 AGPAT5 TRDMT1 FBXO34 FBXO47 TMEM132B HAPLN1 PPP3R1 EMSY GK PARVA DCP2 CAND1 TSPYL5 ACVR2B ZIC2 IKZF3 PPP1R9A LRRC8D GPR3 SLC13A3 FADS1 RBFOX1 PELI1 SLC7A11 SLITRK3 LDAH ZNF436 CLMN GLRA3 MAP3K20 LCOR IGFBP3 HBD NELL2 GOLGA8B SRSF10 RAPGEF4 GTSE1 IGSF10 IQGAP2 RHOQ ARL6IP1 ZNF148 OSGEPL1 RSBN1 KMT2A ARHGEF3 ARHGAP32 GNAQ ZFAND5 GPR137B ABCD2 PRKAR2B EDIL3 PCGF3 ERMAP LOC728392 DOCK10 KPNA4 MACROH2A1 SCP2 NMT2 TAF9B RTN1 ARHGAP29 PEX2 TMOD3 ZNF471 ATP2B1 PEG10 ATP6V1A STXBP4 U2SURP SMC4 PHF20L1 LCORL EREG BNC2 PCDHA10 LRATD2 EEA1 SCHIP1 TAF5 ATXN1 NEBL LEPROTL1 CCSER2 KCNA6 ZNF519 FAM3C ZYG11B GOPC ZNF385B SPTY2D1 PLXNC1 C1orf141 NPM1 GOLGA8M HECA TRDN MIA2 FZD4 PSG6 RNF115 COX11 RBMXL1 TGFBI ZIC1 MAP1B CD48 GLYCTK PCDHA1 SIX2 FKBP4 ELOC PCDH7 SMIM8 MEI4 ATL2 SESTD1 ZNF121 FAM199X CBLL1 LYSMD3 RNF180 ACVR2A GRM8 MAGEB1 MANEA TMEM106B SELENOT CEP350 CD302 ZFP91 SAMM50 PHIP HIPK2 CAPRIN1 STAM TRIL LRRC7 MRPS14 TNRC6B KIF14 RPAP2 YIPF4 GLRX ANKRD13C PDIA6 AHCTF1 PCDHA9 FGFR2 TESMIN TRMT9B NOL4 PSG5 SLC19A2 PDAP1 BANK1 ADD3 IFT38 AVPR1A POF1B MLF1 KLF6 PLG SOCS4 SPRED1 TP53INP1 RABGEF1 CREBL2 ADAM23 MCTS1 BTF3L4 LMO3 RNF217 SGPP1 MPP7 SEL1L LMAN1 FGD4 SACS HS6ST1 PRR20D PTGR2 ZNF124 DLX5 BTAF1 DHRS9 PHF6 MIMS1 RBM47 EYS PGAP1 SEMA5A CCDC42 PLSCR5 RRAGA STK17B DCUN1D1 SLC25A21 ZNF566 KRABD5 SS18L1 SH3GLB1 PCDHA7 LIN7A COXFA4L3 SERPINB5 COPS2 ASRGL1 MKLN1 RASSF8 RAB21 PCDHA12 GUCY1A1 ATP1B1 CDKN1B ITGB8 BCL11A TP63 UBE3C SAMD5 LIFR FOXP1 PID1 MXI1 EYA4 RBIS EIF1 HPS5 FNDC3B TIFA CREG2 PCDHA2 FLVCR1 TBC1D1 B4GALT6 POU2F1 MSL3 CCNJ TENT4B GNB1 TNFSF11 SNX16 KLHL5 ZNF544 KAT2B ONECUT2 ARHGAP5 GPATCH11 FOXD3 TRIB2 IKZF5 TSC1 BPTF ZBTB35 MLXIP CNTNAP3B MTCL1 NEXMIF PDE3B AKAP12 TXK LMNA KLHL8 SENP2 PPP1R3D SRSF2 NADK2 HNRNPU FBXL3 TARDBP MRPL13 GLS STEAP4 TLL1 RWDD2B NABP2 PCDHA4 CASK DGKB B3GALT1 ZCCHC14 ENDOD1 KATNBL1 PRM1 HIGD2A SSPN BEX2 ATP10A DMRT3 DYNLRB1 ALDH9A1 ERLIN2 ACSL4 TTPAL SPG21 GP5 ZBTB24 NR3C1 GOLGA8A COLEC10 MAP3K2 ZNRF2 RBM27 VPS13D PXK GATM ZBTB41 PTPN4 TRIM71 ATP6V1B2 ODAD3 DACH1 TMX3 TMEM41A TMEM252 AKAP7 AK3 GTPBP3 PCSK1 DDX52 ADAM22 C1GALT1 SCG2 PGPEP1L GOLGA8N ATP11A PPP2R3B PCDHB6 DENND4C RAB11A C2orf68 ZNF597 CDH8 GUCY1A2 IL18R1 METTL21A LYPD6 TWIST1 LAMC1 CCR6 METAP2 ATP11C PLAG1 HGF SLC36A4 COL11A1 WNT16 KDM5A ERO1A G3BP1 TMEM181 PRR20B CLEC12A PATJ USP53 ZZZ3 BICC1 SNX18 CER1 OPN5 ZNF750 SUSD5 L3MBTL4 PTPRD NR1D2 ARFGEF2 RGS22 SCAI PRTG KDM5C ADAM12 NUFIP1 MLLT6 CACNB4 CCAR1 HS2ST1 ZNF419 RIMKLA NYAP2 AMER2 SLC5A3 AASS ETV1 SLC35H1 MRGPRX2 HERPUD1 SPAG1 ABCB11 TPM3 CALB1 GOT2 NRXN1 GPCPD1 MYBL1 FMNL2 NAPB FBXO5 C16orf95 POLR3G LILRB3 VPS13B ZNF106 NCKAP1 MAT2B ZBTB43 RFK RASSF2 LIN54 SYNPO2 MFSD2A ANKS1B TMEM263 BCL6B PYGO1 PRDM1 ANKRD50 PLA2G4A GABRA1 TXLNA RAB11FIP2 RGS18 C2orf69 ARIH1 TMED5 CHSY3 KCNQ5 ASAP2 SHISA9 PCDH11Y OSBPL8 SEMA3E GDAP2 WNK1 PAXBP1 BMP2K SHC3 ETNK1 RNF7 RAB6A EBF2 TNFRSF19 ZNF345 ZMYM2 PLXDC2 CSDE1 CCDC117 CREB5 TFPI HOXA10 PCDH15 AKAP17A SEC62 C7orf57 CPD MATN2 CCN1 LDLRAD3 DNAAF19 ZNF703 BRWD1 ENTREP3 ITPR2 TAX1BP1 RBL2 KCNC2 SMLR1 GPR137C DNAJC10 DHX15 GOLGA6L10 CCDC85A ELMOD2 GOLGA8K HAPSTR1 GAPVD1 ZNRF3 UTP23 PCBP1 PER2 LRP6 API5 LHFPL3 CXADR DEPTOR PPP2R5C TOX ARL4A PRH2 ZNF391 ABHD18 NWD2 TRIM23 SPATA13 CREBRF STK24 MVB12B MACF1 ZBTB34 ARHGAP26 FOXP2 C5AR1 CAMK1D FAM135A BIRC6 MBTD1 GABRB2 FASTKD1 NANP CC2D2B CCDC88C EEF1E1 UBE3D SAMD4A ID4 TNFSF10 JMY ACYP1 MIDEAS KCNMA1 CXCL9 CBL CBLB TRPS1 AKAP11 GREM1 PLPPR1 UNKL PDZD11 SCN9A ERO1B CP CDC14B GRAMD4 CCDC126 DLEU7 RBMX DYRK2 IRS2 CD2AP TIA1 VCPIP1 SDF2L1 ZBTB20 DNAJB1 PKD2 PAN3 MTMR6 GRIK2 SLC16A6 TMF1 STMN2 C1orf52 YBX3 RAB5IF SYNCRIP SLC23A2 SPIN1 SCOC GRPEL1 NIPBL MCTP2 METAP1 DMXL2 FAM222A WHAMM MDM4 EIF5A2 MICU3 NET1 MEGF10 LAMA1 CAMK2G CAB39 ZNF594 SLITRK2 TLNRD1 CDK14 FRMD8 GTF2H1 DCLK1 CEP97 PAK5 FHIP1B CYP26B1 ZNF503 CUBN MSI2 DNAJC25 CCDC112 SERPINI1 OPRM1 ANKRD26 HEBP2 CACUL1 SYN2 SAMD4B NREP EEIG1 IYD COQ8A CDH2 VIP MINDY2 EYA1 POC5 CUL3 RPE65 TMEM167A PPP2R2C UFD1 FPR2 ESYT2 VAX1 DBX2 SNRNP48 WASF1 SEC24B KICS2 PPP4R3B GK5 TADA1 PSIP1 ADARB2 RNF141 BHLHE40 NPTN CPSF6 IL2 SAMD8 TRPM7 ITLN1 HEPHL1 NRAS DNAL1 KCNA4 AQP4 IPMK SLC12A5 ARHGEF26 FAM133B TEX2 THEMIS MROH8 ENTPD4 FAM204A MBNL3 PTPN3 PRR20A RNF212B SHQ1 DIP2C SNX30 TOR1AIP1 RABL3 RBM8A BRD1 POLI GPBP1 MRPL42 HEG1 DNAJC27 NEGR1 NTS TXLNB UBR7 CEBPG PAWR MSR1 CEPT1 TOR1AIP2 CLOCK CLPX ST8SIA1 PBX3 TNFAIP6 SSR1 UMAD1 TRIM2 MFAP3L ZNF737 UBE2M KIF3A NFAT5 PCDHAC1 TGM3 MAB21L1 FGF12 MED30 MATR3 PIK3C2A SNAPC3 NRARP GBP1 AGFG1 LILRB4 PSG11 SIRT1 GPR65 ZFY DDX46 PSPC1 MEX3B PCDHA6 BAZ2B RAP2A MACIR PTGS2 OSBPL2 CTDSPL MEIS2 SMIM17 C21orf91 TOGARAM1 IQCJ-SCHIP1 CNOT6L GALNT3 GFPT1 ITCH RNF169 WASL SBSPON AKAP6 PSMC2 C12orf56 BEND7 SPOCK3 TMEM203 FAN1 BLTP3B MAP4K5 PDS5B CTSC ADGRA2 PDE5A RNF13 ATG5 CFAP47 CTCF HSPA12A SIAE UBE3A TTBK1 ACVR1C SRSF3 FDFT1 DIS3L STX17 ZFHX4 LOX FHIP1A TMED7 CBX3 MAGI3 FNBP1 FBXO33 TBC1D9 GLT6D1 GRIN2A RAI14 SLAIN2 CALM3 CDC50A CHCHD7 PEX19 PTPRB DGAT2 IL1A LRRN1 TNFRSF11A KRAS CALHM4 DISC1 MBTPS2 FBXW2 TMEM196 VTA1 CNKSR2 QKI CYB5R4 RPAP3 PCDHAC2 RASAL2 HMGA2 HOOK1 LRRC58 DCAF11 CNNM2 WWTR1 YAP1 EEF2KMT COBL DUSP22 TTLL7 EXD1 TMEM94 GNA14 SORD NPAS3 KCTD8 USP38 RPS6KA5 LRBA NRCAM NEK2 LZTFL1 MMP7 CCP110 SON CCR3 CNTNAP3 RNF138 TRIM39 PRKG1 C8orf34 HSPA4L GOLGA8O HS3ST3A1 DMRTA2 ING5

Column: CAM4-9-9632-s001.xlsx-targetscan-Target_gene
Caption: of miR‐543. After removing the represented genes, 1548 genes were left (Figure 5A, Table **S1**)  Table S1  Click here for additional data file
Genes (752): SRSF10 SHC3 ELAVL2 DSTN GID4 ZBTB4 WNK3 EEF2KMT ANKRD13C PRKAA2 RNF115 ERLIN2 TDRD6 TP53INP1 SRPK2 TNPO1 BMP2 HIPK2 KLF3 DLGAP2 ARNT2 KCTD10 MSL2 SUGP1 EEF1A1 NWD2 PPIL4 ACVR2B SEPTIN3 NOL4 DNAL1 GDF6 ACOX1 CPEB4 MXI1 PDIK1L SF1 PYURF ARL6 UBXN2A PLEKHA3 CCDC171 GREM1 ITGB8 CXADR CEP85L IKZF3 TBC1D1 MRPL22 LRRC8D NKRF GRM1 BCKDHB SBF2 CTH EGR1 MARCHF6 KPNA4 HNRNPU LPIN2 UBE2M EYA4 FOXD3 UNC5D RBM47 UBE2J1 COX7B GABRB2 LIFR NUP43 NFIB PLA2G4A NALF2 YTHDF2 IL33 SYTL3 KARS1 AMER2 LDLRAD4 SNAP25 MFSD2A CLCC1 HAPLN1 PTGR3 GMFB ADARB2 MTF1 DOCK11 ZC3H11A RRAGC DDX46 RWDD2B ENOX2 KCNA1 LMTK2 NME6 ETV3 KCNA3 BTBD3 C1QTNF7 SLC26A9 IGFBP4 ZNF652 BLTP3B YTHDC1 SH3GLB1 PRDM10 MEGF9 NHSL3 B3GALT1 FOXP1 LMO3 PHIP DCP1A KLHL8 IL1A YIPF4 PPP1CB SIRPA ACTR10 OSBPL3 ING1 ERBB4 GFRA1 ZNF704 DMXL2 EIF4A2 KCNS2 PANK3 DCP2 CUL4B GATA6 ADCY6 NACC2 ZNRF2 ZNF703 NEMP1 CAMK2G VSTM4 LPP POMT2 RTCB STYX HMGB2 NR1D2 EYA3 FBXL3 ZNF664 ZNF638 TCF7L2 PBX3 CEP15 CYLD PCDHAC2 AP4E1 SLC16A6 G3BP1 ERLIN1 FBXO21 MTARC2 ZCCHC14 DDX52 TRPM7 PCGF5 AMD1 CLOCK NFAT5 HS6ST1 MON2 LEAP2 CNNM2 PAWR VCPIP1 CASK LRRN1 BTAF1 CDS2 MTF2 CTSV HEY2 PIK3CB SLC38A9 KCND3 CTDSPL2 SAMD4A ELAVL4 SP3 TUSC3 DNAJC5 DIP2C PEG3 CCDC88C MFAP3L MACIR KDM5B NEGR1 SLC38A4 CLVS1 PDE7A MICOS10 HEG1 GJB1 PSPC1 TNRC6B CDH2 TEAD1 SDAD1 PLXNC1 CERS5 SEPTIN11 GPCPD1 USP38 GFPT1 RABL3 LMO1 NCKAP1 RPAP3 SCN2B VAV3 PCDHA5 SLC25A12 EPC2 PCDH8 FMNL2 SOS1 PLAG1 DCUN1D1 HECA TENM1 GJC1 C16orf95 DR1 ZDHHC3 WRNIP1 CEP41 CDH11 EMSY SLC44A1 FKBP4 TGIF2 MGA ZDHHC2 SMAD7 SON ZNF507 HEPHL1 ATP6V1A ZNF292 RALGAPA2 FAM184B SENP7 DENND5B SERTM1 DYRK2 FHIP1B SHANK3 JDP2 GABRA1 AASDHPPT ATL2 ZSWIM1 PCDHA11 POC1B-GALNT4 FOXP2 TTLL7 CAB39 DNAJB14 EEA1 SIX2 PEAK1 RBM27 TM7SF3 ERAS ATP11A FAM76A RSBN1 MINAR1 ERVMER34-1 CHRNE CLPX SF3B3 RORB ZFY C1GALT1 ZBTB43 PBX1 CTDSPL GAPVD1 SCARF1 MEIS2 TBC1D9 BIRC6 SLC23A2 FBXO47 FBXO34 KCNQ3 EPG5 AKAP6 FIGN TOB2 ORC6 IQCJ-SCHIP1 MAPK1 RGS7BP M6PR UBE2W SLC10A7 HSPA12A APPBP2 KIF4A BTG1 SCHIP1 ABR SOWAHA SCP2 MYSM1 HGF CCAR1 ARL4A LCP1 FLRT2 RABGEF1 RAB21 REPS2 SLC30A8 PWWP2A TPD52 TRABD2B COQ8A LCA5 ANKS1A ZZZ3 TAF13 KCNE3 RBFOX1 SLC9A8 HCN1 BICD1 RAB30 AK3 BHLHE40 STRBP CLMN IQGAP2 VAPA TRAK2 GRM5 ST8SIA3 DNAJC10 ARHGAP26 INHBA CRK NPTXR UNC119B RASAL2 CYP26B1 CFL1 FAM117B VCAN ZNF24 PYGO1 UNKL PLG PCDHA7 THBS1 KLHL11 PDXDC1 KDM5A FNIP2 PAPOLG KRAS APLF HAUS3 PHOX2B LAMP5 RTKN2 PCDHA6 UNC80 CAND1 MGAT5 CYFIP1 CYP3A5 TRPM3 PKNOX2 TXLNB CCNJ GNG2 CHSY3 COPS2 TNFSF15 LHX9 PRDM16 RIMBP3C USP14 GNAQ STT3B PAK5 KCTD12 FAHD2A KIN ARMC8 ENAH PPARGC1A RIC1 NUMA1 PODXL PCBP1 MTA1 PCSK1 LRP6 DMRTA2 CACUL1 TLNRD1 CACNB4 BEND4 HS3ST3A1 DCLK1 SEMA4C ENTREP3 FOXB1 PROX1 RNF125 GPR3 SLITRK3 ZNF106 SCOC E2F7 PTP4A1 PCDHA12 ADAM9 NPAS3 FOXD1 HMGA2 LRRC8A CREBBP PCDHAC1 DCAF17 TAF9B SLC35F1 FBXO33 METTL9 MELK EXOSC2 GPR137B AHCY RSRC2 TMEM106B PTPN3 SRSF7 TMEM242 ZNF436 PJA2 GUF1 RAP1A PCYOX1 GNAO1 SLC31A1 SMIM14 ABCD2 SLAIN1 TMEM200C MIDEAS TLL1 DBT TWIST1 OCLN TTBK1 CPD MARCKS UBA2 ARIH1 AKAP5 HSPA13 LARP4B PDE4D EMC1 USP15 RBM26 PCDHA13 PCDHA4 KLHDC10 CPEB2 KLHL26 ZBTB34 SACK1F ARHGEF2 RCHY1 MAF CILK1 OSM CORO1C AGO1 NIPBL TENT5C SAMD4B RP2 STOX2 GPT2 PCDHA3 SNTB1 ARID3B ROR2 FXR1 SENP2 PCDHA9 EML5 FAM117A SPOCK2 AZIN1 ZFHX4 FZD4 PPTC7 RRAGA MLXIP RNF13 UBB ARL5B CBL UBR3 IL10 KLHL5 ADGRA2 MSI2 GRAMD4 MIA2 IPMK INO80C GPR180 IREB2 CADM1 IPPK VKORC1L1 RBM18 FAXC MAML2 SPIN1 DLX1 DMC1 BAZ2B METAP2 SERTAD4 DYNC1LI2 DOCK7 CBX5 MARK2 NAALADL2 TCERG1 KMT2E SLC16A14 EEIG1 ZNF451 NCK2 HSPA4L EFR3B RORA TRIM39 VAPB DNAJB5 WDFY2 PDAP1 SPATA13 GRIN2A NANP PCDHA2 FAM204A TMEM168 DKK2 SCAI UBXN2B NRXN3 NUCLEOLIN PPP2R2C ATXN3 MARVELD1 SIRT1 TMEM203 YOD1 LIN52 SYNCRIP GALNT1 TSPAN7 CCN1 ZFAND5 ZNF207 TOX TSPAN14 HERPUD1 KMT2A PCDHA10 CREBL2 RAP2B SEL1L RRAGD SPPL2A C12orf56 ZFX EPB41 IL1RAPL1 CGGBP1 RNF2 SYPL2 RASSF2 ASXL3 TMEM236 AP5M1 EIF2AK4 ARHGAP35 CALB1 SLAIN2 ZNF281 TMEM120B MAP2K6 CELF2 ATRN SLC30A5 PKNOX1 MLF1 CA5B ANTXR2 TNS3 GK5 HELZ PIK3CA ING5 TOR1B AHCTF1 ZNF644 BACH2 NR6A1 EN2 KCNK10 SMIM7 CEMIP SLC5A3 WASL ELL TNFSF11 ACVR1C MAP7 FMO3 KLF7 FAM222A GRIK2 MAPK6 AGFG1 SLC12A5 BCL7A PCSK5 PTPRD FOXJ2 ABHD13 HIC2 DDX3X NFATC2 CASKIN2 RAB11A BNC2 GFI1 EIF1 ONECUT2 RSPO2 ZNF697 HAPSTR1 FNDC3B ZBTB20 PCNP FGF12 CREBRF COL16A1 DDI2 TLK2 SDF2L1 SHISA9 NPTN MTCH2 MATR3 PDS5B RHOQ CENPO TSC1 WDR75 FHIP1A UBE2T TNIK SAMD8 TMEM237 PPARGC1B NHLRC2 IPO5 GRM8 PTRH2 RNF141 AP1AR SENP1 PTGR2 RAB18 SS18L1 PCF11 SIAE PKIA PIAS1 EIF4E3 ZIC2 SIK2 CHN1 MLLT6 WDR41 RASSF8 KREMEN1 C2orf68 PAFAH1B2 DNAJB1 DRGX TRIM71 NMT2 ANKRD50 TMEM151B METAP1 GPBP1 ZFP36L2 ID4 KANSL2 PURB IMMT TOGARAM1 HNMT SERPINI1 LEPROTL1 PCDHA1 EPS8 NUDT21 PRKG1 DGAT2 BRK1 TNFRSF11A POLA2 CYB5R4 SYNE1 PCDHA8 ANKRD40 SMIM15 PDE5A CTTNBP2NL CUL3 RAB9A CDK14 SNX30 KCNA4 PTEN ADGRB3 MTHFD1L CBX3
